Paper: PMC7786279 (part 3 of 3)
Gene lists read by software from the paper's tables and supplementary files (Rummagene). Names were converted to human gene symbols, whatever the organism studied; row order is not kept.

Column: Table_1.XLSX-HCC_regularoty-Unnamed_1
Genes (2081): AACS, AADAC, AADAT, AAK1, AARS2, AASDH, AASDHPPT, ABAT, ABCA1, ABCB11, ABCB4, ABCB6, ABCC11, ABCC3, ABCD1, ABCG1, ABCG5, ABCG8, ABHD12, ABHD5, ABHD6, ABL1, ABL2, ACAA2, ACACB, ACAD10, ACAD11, ACAD8, ACAD9, ACADM, ACADS, ACADSB, ACAT1, ACAT2, ACER2, ACER3, ACLY, ACMSD, ACO1, ACO2, ACOT1, ACOT12, ACOT2, ACOT6, ACOT7, ACOT8, ACOT9, ACOX1, ACOX2, ACOX3, ACP1, ACP2, ACP5, ACSF2, ACSF3, ACSL1, ACSL3, ACSL4, ACSL5, ACSL6, ACSM1, ACSM2A, ACSM2B, ACSM3, ACSM5, ACSS1, ACSS2, ACSS3, ACVR1, ACVR1B, ACVR1C, ACVR2A, ACVRL1, ACY3, ACYP1, ACYP2, ADA, ADCY1, ADCY10, ADCY3, ADCY4, ADCY5, ADCY6, ADCY7, ADCY9, ADH1A, ADH4, ADH5, ADH6, ADI1, ADO, ADPGK, ADPRH, ADSL, ADSS1, ADSS2, AFMID, AGK, AGL, AGMAT, AGPAT2, AGPAT3, AGPAT5, AGPS, AGXT, AGXT2, AHCY, AHCYL1, AHCYL2, AK2, AK3, AK4, AK9, AKR1A1, AKR1B1, AKR1B10, AKR1D1, AKR7A3, AKT1, AKT2, AKT3, ALAD, ALAS1, ALDH18A1, ALDH1A2, ALDH1A3, ALDH2, ALDH3A1, ALDH3A2, ALDH4A1, ALDH5A1, ALDH6A1, ALDH7A1, ALDH9A1, ALDOA, ALDOB, ALDOC, ALG1, ALG10, ALG10B, ALG11, ALG12, ALG13, ALG14, ALG2, ALG3, ALG5, ALG8, ALG9, ALOX12, ALOX15, ALOX5, ALPL, AMD1, AMDHD2, AMPD3, AMT, AMY2B, ANGPTL4, ANPEP, AOC1, AOC3, AOX1, APIP, APOA1, APOA5, APRT, AQP1, AQP4, AQP7, AQP9, ARAF, ARG1, ARSA, ARSB, ARSD, ARSL, ASAH1, ASH1L, ASL, ASNS, ASPA, ASRGL1, ASS1, ATAD2, ATIC, ATM, ATP10D, ATP11A, ATP11B, ATP11C, ATP1A1, ATP1B1, ATP1B2, ATP1B3, ATP6V0A1, ATP6V0A2, ATP6V0B, ATP6V0C, ATP6V0D1, ATP6V0E1, ATP6V0E2, ATP6V1A, ATP6V1B2, ATP6V1C1, ATP6V1D, ATP6V1E1, ATP6V1E2, ATP6V1F, ATP6V1G1, ATP6V1H, ATP8B1, ATP8B2, ATP8B4, ATP9B, ATR, ATRX, AUH, AURKA, AURKB, AXL, B3GALNT2, B3GALT4, B3GALT6, B3GAT1, B3GAT3, B3GNT2, B3GNT3, B3GNT5, B3GNT9, B4GALNT1, B4GALT1, B4GALT2, B4GALT3, B4GALT4, B4GALT6, B4GALT7, BAAT, BBOX1, BCAP31, BCAT2, BCHE, BCKDHA, BCKDHB, BCR, BDH1, BDH2, BHMT, BLK, BMP2K, BMPR1A, BMPR2, BPGM, BPNT1, BPNT2, BRAF, BRIP1, BST1, BTD, BTK, C1GALT1, C1GALT1C1, CA1, CA13, CA14, CA2, CA5A, CA5B, CAD, CAMK1, CAMK1D, CAMK2B, CAMK2D, CAMK2G, CAMK4, CAMKK2, CANT1, CAPN3, CARNS1, CARS1, CAT, CBR4, CBS, CBX1, CD36, CD38, CDA, CDC14A, CDC14B, CDC25B, CDC42BPA, CDC42BPB, CDC7, CDIPT, CDK10, CDK11A, CDK11B, CDK12, CDK13, CDK14, CDK16, CDK17, CDK18, CDK19, CDK2, CDK20, CDK3, CDK4, CDK6, CDKL1, CDKL3, CDKN3, CDO1, CDS2, CEPT1, CERCAM, CERK, CERS2, CERS4, CERS6, CERT1, CES1, CES2, CES3, CES5A, CFAP410, CFTR, CH25H, CHD1, CHD2, CHD3, CHD4, CHD6, CHD7, CHD8, CHD9, CHDH, CHEK1, CHEK2, CHKA, CHKB, CHMP4A, CHPF, CHPT1, CHST11, CHST12, CHST13, CHST15, CHST4, CHST7, CHST9, CHSY1, CHSY3, CHUK, CILK1, CIT, CLK1, CLK2, CLK3, CLK4, CLYBL, CMAS, CMPK2, CNDP1, COLGALT1, COMT, COPA, COPB1, COPB2, COPE, COPG1, COPG2, COQ2, COQ3, COQ5, COQ7, COX10, COX15, COX17, COX5A, COX7A1, COX7A2, COX7A2L, COX7B, COXFA4, COXFA4L2, CP, CPOX, CPS1, CPT1A, CPT1B, CPT2, CRAT, CRCP, CRLS1, CROT, CRYL1, CRYZ, CS, CSAD, CSF1R, CSGALNACT1, CSGALNACT2, CSK, CSNK1A1, CSNK1D, CSNK1E, CSNK1G1, CSNK1G2, CSNK1G3, CSNK2A1, CSNK2A2, CSNK2B, CTBP1, CTDP1, CTDSP1, CTDSP2, CTDSPL, CTDSPL2, CTH, CTPS1, CTPS2, CTSA, CTSB, CTSC, CTSF, CTSH, CTSK, CTSL, CTSO, CTSW, CTSZ, CYBB, CYBRD1, CYC1, CYP11A1, CYP17A1, CYP1A1, CYP1A2, CYP1B1, CYP21A2, CYP26A1, CYP26B1, CYP27A1, CYP2A6, CYP2A7, CYP2B6, CYP2C18, CYP2C19, CYP2C8, CYP2C9, CYP2E1, CYP2J2, CYP2R1, CYP2S1, CYP2U1, CYP3A4, CYP3A43, CYP3A5, CYP3A7, CYP4A11, CYP4A22, CYP4F11, CYP4F12, CYP4F2, CYP4F22, CYP4F3, CYP4V2, CYP4X1, CYP51A1, CYP7A1, CYP7B1, CYP8B1, DAD1, DAGLB, DAO, DAPK1, DAPK3, DARS1, DARS2, DBH, DBI, DBT, DCK, DCTD, DCXR, DDC, DDO, DDOST, DDR2, DDX1, DDX10, DDX11, DDX17, DDX18, DDX20, DDX23, DDX24, DDX27, DDX31, DDX39A, DDX3X, DDX3Y, DDX41, DDX42, DDX46, DDX47, DDX5, DDX50, DDX51, DDX54, DDX55, DDX56, DDX6, DECR1, DECR2, DEGS1, DEGS2, DGAT1, DGAT2, DGKA, DGKD, DGKE, DGKG, DGKQ, DGKZ, DGUOK, DHCR24, DHCR7, DHDDS, DHFR, DHODH, DHRS9, DHTKD1, DHX15, DHX16, DHX30, DHX35, DHX36, DHX37, DHX38, DHX57, DHX8, DHX9, DIO1, DLAT, DLD, DLST, DMAC2L, DMGDH, DMPK, DNA2, DNM1L, DNM2, DNMT1, DNMT3A, DNMT3L, DOLK, DOLPP1, DOT1L, DPAGT1, DPEP2, DPM1, DPM3, DPYD, DPYS, DPYSL2, DPYSL3, DSE, DUSP1, DUSP10, DUSP11, DUSP12, DUSP16, DUSP2, DUSP22, DUSP23, DUSP28, DUSP3, DUSP5, DUSP7, DUSP8, DUT, DYNC2H1, DYRK1A, DYRK1B, DYRK2, DYRK3, DYRK4, EARS2, EBP, ECH1, ECHDC1, ECHS1, ECI1, ECI2, EHHADH, EHMT1, EHMT2, EIF2AK1, EIF2AK2, EIF2AK3, EIF2AK4, EIF4A2, EIF4A3, ELOVL1, ELOVL2, ELOVL5, ENGASE, ENO2, ENOPH1, ENPP1, ENPP3, ENPP7, ENTPD1, ENTPD4, ENTPD5, ENTPD6, ENTPD8, EPHA1, EPHA2, EPHA3, EPHB6, EPHX2, EPM2A, EPRS1, EPX, ERBB2, ERBB3, ERCC2, ERCC3, ERN1, ESCO1, ESD, ETFA, ETFB, ETFDH, ETNK1, ETNK2, ETNPPL, EXT1, EXTL2, EXTL3, EYA2, EYA3, EZH1, EZH2, FAAH, FAAH2, FABP1, FABP4, FABP5, FADS1, FADS2, FADS3, FADS6, FAH, FAM20B, FAR1, FAR2, FARS2, FARSA, FARSB, FAS, FASN, FASTK, FAXDC2, FBP1, FCSK, FDFT1, FDPS, FECH, FER, FES, FGFR1, FGFR2, FGFR3, FGFR4, FGGY, FGR, FH, FIG4, FITM1, FITM2, FLAD1, FLT1, FLT4, FMO1, FMO2, FMO3, FMO4, FMO5, FN3K, FN3KRP, FNTA, FNTB, FPGT, FTCD, FUCA2, FUT1, FUT2, FUT6, FUT8, FUT9, FXN, FYN, G0S2, G6PC1, G6PC3, G6PD, GAA, GAK, GAL3ST1, GALC, GALE, GALK2, GALM, GALNS, GALNT10, GALNT11, GALNT14, GALNT16, GALNT18, GALNT2, GALNT3, GALNT7, GALT, GANC, GART, GATM, GBA1, GBA2, GBE1, GBGT1, GCAT, GCDH, GCH1, GCLC, GCLM, GCNT2, GCNT3, GCSH, GDA, GFM1, GFM2, GFPT1, GFPT2, GFUS, GGACT, GGCT, GGH, GGPS1, GGT5, GGT7, GK, GK5, GLA, GLB1, GLB1L, GLCE, GLDC, GLIPR1, GLO1, GLOD4, GLRX, GLRX2, GLS, GLS2, GLT8D1, GLT8D2, GLTP, GLUD1, GLUD2, GLUL, GLYAT, GLYCTK, GMDS, GMPPA, GMPPB, GMPR, GMPR2, GMPS, GNE, GNMT, GNPAT, GNPDA1, GNPDA2, GNPNAT1, GNS, GOT1, GOT2, GPAA1, GPAM, GPCPD1, GPD1, GPD2, GPHN, GPI, GPT, GPT2, GPX3, GPX7, GPX8, GRHPR, GSR, GSS, GSTA2, GSTA4, GSTK1, GSTM1, GSTM2, GSTM3, GSTM4, GSTM5, GSTO1, GSTO2, GSTP1, GSTT2, GSTZ1, GTF2F1, GTF2F2, GUK1, GUSB, GYG1, GYG2, GYS1, H6PD, HAAO, HADH, HADHA, HADHB, HAGH, HAL, HAO1, HAO2, HARS1, HARS2, HCK, HCN3, HCST, HDLBP, HEXA, HEXB, HEXD, HGD, HGSNAT, HHAT, HIBADH, HIBCH, HIF1A, HIGD2A, HIPK1, HIPK2, HIPK3, HK1, HK2, HK3, HKDC1, HLCS, HMBS, HMGCL, HMGCR, HMGCS1, HMGCS2, HNMT, HOGA1, HPD, HPGD, HPGDS, HPRT1, HPS3, HPSE, HS3ST1, HS3ST2, HS3ST3B1, HS6ST1, HSD11B1, HSD17B10, HSD17B11, HSD17B12, HSD17B14, HSD17B2, HSD17B3, HSD17B4, HSD17B6, HSD17B7, HSD17B8, HSD3B1, HSD3B2, HSD3B7, HSPG2, HTATIP2, HYAL1, HYAL2, HYAL3, IARS1, IARS2, ICMT, IDH1, IDH2, IDH3A, IDH3B, IDH3G, IDO1, IDS, IDUA, IFIH1, IK, IKBKB, IL18BP, IL4I1, ILK, ILKAP, IMPA1, IMPDH1, IMPDH2, INMT, INO80, INPP1, INPP4A, INPP4B, INPP5A, INPP5B, INPP5D, INPP5E, INPP5F, INPPL1, INSR, IP6K1, IP6K2, IP6K3, IPMK, IPPK, IRAK1, IRAK2, IRAK3, IRAK4, IREB2, ISYNA1, ITK, ITPK1, ITPKB, ITPKC, IVD, JAK1, JAK2, JAK3, JMJD7-PLA2G4B, KALRN, KARS1, KATNA1, KATNAL1, KATNAL2, KDR, KDSR, KHK, KIF3B, KMO, KMT2A, KMT2B, KMT2C, KMT2D, KMT2E, KPNA6, LAP3, LARS1, LARS2, LATS1, LATS2, LBR, LCAT, LCK, LCLAT1, LDHB, LDHD, LDLR, LGMN, LHPP, LIAS, LIMK1, LIMK2, LIPA, LIPC, LIPG, LIPT1, LMTK2, LPCAT1, LPCAT2, LPCAT3, LPCAT4, LPGAT1, LPIN1, LPIN2, LPIN3, LPL, LRAT, LRRC51, LRRK1, LRRK2, LSS, LTA4H, LTK, LYN, LYPLA1, LYPLA2, LYZ, MACROD2, MAN1A2, MAN1B1, MAN1C1, MAN2A1, MAN2A2, MAN2B1, MAN2B2, MANBA, MANSC1, MAOA, MAOB, MAP2K1, MAP2K2, MAP2K3, MAP2K4, MAP2K5, MAP2K6, MAP2K7, MAP3K1, MAP3K10, MAP3K11, MAP3K12, MAP3K13, MAP3K2, MAP3K4, MAP3K5, MAP3K6, MAP3K8, MAP4K1, MAP4K3, MAP4K4, MAP4K5, MAPK10, MAPK12, MAPK13, MAPK14, MAPK6, MAPK7, MAPK8, MAPK9, MAPKAPK2, MAPKAPK3, MAPKAPK5, MARK2, MARK3, MARK4, MARS2, MAST2, MAST3, MAST4, MASTL, MAT1A, MAT2A, MAT2B, MATK, MBOAT2, MBOAT7, MCAT, MCCC2, MCEE, MCM2, MCM3, MCM4, MCM5, MCM6, MCM7, MCM8, MCM9, MDH1, MDH2, MDP1, ME1, ME2, ME3, MECR, MERTK, MET, MFSD2A, MGAT1, MGAT4A, MGAT4B, MGAT5, MGLL, MGST1, MGST3, MIA3, MINK1, MINPP1, MKNK1, MLKL, MMAA, MMAB, MMUT, MOCS1, MOCS2, MOGAT2, MOGAT3, MOGS, MOK, MOXD1, MPI, MPO, MPST, MRI1, MSMO1, MTAP, MTHFD1, MTHFD1L, MTHFD2, MTHFD2L, MTHFS, MTM1, MTMR1, MTMR12, MTMR14, MTMR2, MTMR3, MTMR6, MTPAP, MTR, MTTP, MVD, MVK, MYBBP1A, MYLK, MYO5B, NAA10, NAA20, NAA40, NAA50, NAA60, NAA80, NAAA, NADK, NADK2, NADSYN1, NAE1, NAGA, NAGLU, NAMPT, NANP, NANS, NARS1, NARS2, NAT10, NAT14, NAT8, NAT9, NAV2, NDST1, NDST2, NDUFA1, NDUFA10, NDUFA12, NDUFA13, NDUFA2, NDUFA3, NDUFA5, NDUFA6, NDUFA7, NDUFA8, NDUFA9, NDUFAB1, NDUFB10, NDUFB11, NDUFB3, NDUFB4, NDUFB5, NDUFB6, NDUFB7, NDUFB8, NDUFB9, NDUFC2, NDUFS1, NDUFS3, NDUFS4, NDUFS5, NDUFS6, NDUFS8, NDUFV1, NDUFV2, NDUFV3, NEK1, NEK3, NEK4, NEK6, NEK8, NEK9, NEU1, NEU4, NIT2, NLK, NME3, NME6, NME7, NMNAT1, NMNAT3, NMRK1, NNMT, NNT, NOL9, NOS3, NPAS2, NPC1, NPC1L1, NPEPPS, NPR1, NPR2, NQO1, NSD1, NSDHL, NSF, NT5C2, NT5C3A, NT5C3B, NT5DC3, NT5E, NTAN1, NTAQ1, NTPCR, NTRK2, NUAK1, NUAK2, NUDT12, NUDT4, NUDT5, NUDT9, NUP107, NUP133, NUP153, NUP155, NUP160, NUP188, NUP205, NUP210, NUP214, NUP35, NUP37, NUP43, NUP54, NUP62, NUP62CL, NUP85, NUP88, NUP93, OARD1, OBSL1, OCRL, ODC1, OGDH, OGDHL, OGT, OPLAH, OTC, OXSM, OXSR1, P4HA1, P4HA2, PADI4, PAFAH1B1, PAFAH1B2, PAFAH1B3, PAFAH2, PAH, PAICS, PAK2, PAK4, PANK1, PANK2, PANK3, PANK4, PAPOLA, PAPOLG, PAPSS1, PAPSS2, PARS2, PASK, PC, PCBD1, PCBD2, PCCA, PCK1, PCK2, PCTP, PCYOX1, PCYT1A, PCYT2, PDE11A, PDE1A, PDE1B, PDE2A, PDE3A, PDE3B, PDE4A, PDE4B, PDE4D, PDE5A, PDE6G, PDE7A, PDE7B, PDE8A, PDE8B, PDE9A, PDGFRB, PDHA1, PDHB, PDHX, PDK1, PDK2, PDK3, PDK4, PDP1, PDP2, PDPK1, PDSS1, PDSS2, PDXP, PECR, PEMT, PFAS, PFKFB1, PFKFB2, PFKFB3, PFKL, PFKM, PFKP, PGAM1, PGAM4, PGAM5, PGD, PGK1, PGLS, PGM1, PGM2, PGM3, PGM5, PGS1, PHGDH, PHKA2, PHKB, PHKG2, PHLPP1, PHLPP2, PHOSPHO2, PHYH, PI4K2A, PI4K2B, PI4KA, PI4KB, PIGA, PIGC, PIGF, PIGG, PIGH, PIGK, PIGL, PIGM, PIGN, PIGO, PIGP, PIGQ, PIGS, PIGT, PIGU, PIGV, PIGX, PIGZ, PIK3C2B, PIK3C2G, PIK3C3, PIK3CA, PIK3CB, PIK3CD, PIK3R1, PIK3R2, PIK3R3, PIK3R5, PIKFYVE, PIM1, PIM2, PIM3, PIP4K2A, PIP4K2C, PIP5K1A, PIP5K1C, PIPOX, PISD, PKM, PKMYT1, PKN1, PKN2, PKN3, PLA2G12A, PLA2G12B, PLA2G15, PLA2G2A, PLA2G4B, PLA2G4C, PLA2G5, PLA2G6, PLA2G7, PLAAT2, PLAAT3, PLCB1, PLCB2, PLCB3, PLCD1, PLCD3, PLCG1, PLCG2, PLCL2, PLCXD2, PLD1, PLD2, PLD3, PLD6, PLIN1, PLIN2, PLIN3, PLIN4, PLK2, PLK3, PLOD1, PLOD2, PLOD3, PLTP, PMM1, PMM2, PMPCA, PMVK, PNPLA2, PNPLA3, PNPLA4, PNPLA6, PNPLA7, PNPLA8, PNPO, PNPT1, POFUT3, POFUT4, POGLUT1, POLA1, POLA2, POLB, POLD1, POLD3, POLD4, POLE, POLE3, POLG, POLH, POLI, POLK, POLL, POLM, POLR1A, POLR1B, POLR1C, POLR1D, POLR1H, POLR2A, POLR2B, POLR2C, POLR2D, POLR2G, POLR2J, POLR2K, POLR2L, POLR3A, POLR3B, POLR3C, POLR3D, POLR3E, POLR3F, POLR3G, POLR3H, POLR3K, POMGNT1, PORCN, PPA1, PPA2, PPAT, PPCDC, PPCS, PPIP5K1, PPIP5K2, PPM1A, PPM1D, PPM1F, PPM1G, PPM1K, PPM1M, PPOX, PPP1CA, PPP1CB, PPP1CC, PPP1R2, PPP1R3B, PPP1R3C, PPP2CA, PPP2CB, PPP2R1A, PPP2R3B, PPP3CA, PPP3CB, PPP3CC, PPP3R1, PPP5C, PPP6C, PPT1, PPT2, PRDX2, PRDX3, PRDX4, PRDX5, PRDX6, PRKAA1, PRKAB2, PRKACA, PRKACB, PRKAG2, PRKAR1A, PRKAR1B, PRKAR2A, PRKAR2B, PRKCA, PRKCB, PRKCD, PRKCE, PRKCI, PRKCSH, PRKCZ, PRKD1, PRKD2, PRKD3, PRKDC, PRKG1, PRKX, PRODH2, PRP4K, PRPF31, PRPF4, PRPS1, PRPS2, PRXL2B, PSAT1, PSKH1, PSPH, PTDSS1, PTDSS2, PTEN, PTGES2, PTGIS, PTGR1, PTGR3, PTGS1, PTGS2, PTK2B, PTK6, PTK7, PTP4A1, PTPMT1, PTPN1, PTPN11, PTPN12, PTPN18, PTPN2, PTPN21, PTPN22, PTPN23, PTPN3, PTPN4, PTPN6, PTPN7, PTPRA, PTPRB, PTPRD, PTPRE, PTPRF, PTPRG, PTPRH, PTPRJ, PTPRK, PTPRM, PTPRN2, PTPRS, PTPRU, PTS, PXDN, PYCR1, PYCR2, PYGB, PYGL, PYURF, QARS1, QDPR, QTGAL, RAD54L2, RAD9A, RAF1, RANBP2, RARS1, RARS2, RBKS, RBP4, RDH10, RDH11, RDH12, RDH13, RDH14, RDH16, RDH5, RECQL, RECQL4, RECQL5, RENBP, REV3L, RFC5, RFK, RGL1, RIOK1, RIOK2, RIPK1, RIPK2, RIPK3, RIPK4, RNF123, RNPEP, ROCK1, ROCK2, RPAP2, RPE, RPN1, RPN2, RPP14, RPS6KA1, RPS6KA2, RPS6KA3, RPS6KA4, RPS6KA5, RPS6KB1, RPS6KB2, RPS6KC1, RRM1, RRM2, RRM2B, RTEL1, RUVBL2, RYK, SARDH, SARS1, SARS2, SAT1, SC5D, SCARB1, SCCPDH, SCD, SCD5, SCLY, SCP2, SDC1, SDHA, SDHB, SDHC, SDHD, SDR42E1, SDS, SDSL, SEC11A, SEC11C, SETD1A, SETD1B, SETD2, SETD7, SETDB1, SETMAR, SGK3, SGMS1, SGMS2, SGPL1, SGPP1, SGSH, SH3BP1, SH3GLB1, SHMT1, SHMT2, SIK2, SIK3, SIRT1, SIRT2, SIRT3, SIRT5, SIRT6, SIRT7, SLC10A1, SLC11A1, SLC11A2, SLC12A2, SLC12A4, SLC12A6, SLC12A7, SLC13A1, SLC13A3, SLC13A5, SLC15A1, SLC16A1, SLC16A12, SLC16A2, SLC16A3, SLC16A4, SLC16A7, SLC17A1, SLC17A3, SLC17A4, SLC17A5, SLC18A2, SLC19A1, SLC19A2, SLC19A3, SLC1A1, SLC1A2, SLC1A3, SLC1A4, SLC1A5, SLC20A1, SLC20A2, SLC22A1, SLC22A2, SLC22A3, SLC22A5, SLC22A7, SLC22A9, SLC23A1, SLC23A2, SLC25A1, SLC25A10, SLC25A11, SLC25A12, SLC25A13, SLC25A14, SLC25A15, SLC25A16, SLC25A17, SLC25A18, SLC25A19, SLC25A20, SLC25A22, SLC25A26, SLC25A27, SLC25A28, SLC25A29, SLC25A3, SLC25A37, SLC25A5, SLC25A6, SLC26A1, SLC26A11, SLC26A6, SLC27A1, SLC27A2, SLC27A4, SLC27A5, SLC28A1, SLC29A1, SLC29A2, SLC29A3, SLC29A4, SLC2A1, SLC2A10, SLC2A11, SLC2A12, SLC2A13, SLC2A2, SLC2A8, SLC2A9, SLC30A1, SLC33A1, SLC35A1, SLC35A2, SLC35A3, SLC35B2, SLC35B4, SLC35C1, SLC35D1, SLC35D2, SLC36A4, SLC37A1, SLC37A4, SLC38A1, SLC38A2, SLC38A4, SLC39A1, SLC39A10, SLC39A14, SLC39A3, SLC39A4, SLC39A5, SLC39A6, SLC39A8, SLC3A1, SLC3A2, SLC40A1, SLC43A1, SLC43A2, SLC44A2, SLC44A3, SLC44A5, SLC46A1, SLC47A1, SLC4A2, SLC4A4, SLC4A7, SLC51B, SLC5A3, SLC5A6, SLC5A9, SLC6A1, SLC6A12, SLC6A13, SLC6A6, SLC6A8, SLC7A2, SLC7A5, SLC7A6, SLC7A7, SLC7A8, SLC7A9, SLC9A1, SLC9A9, SLCO1A2, SLCO1B1, SLCO1B3, SLCO2A1, SLCO2B1, SLCO3A1, SLK, SMARCAD1, SMARCAL1, SMG1, SMOX, SMPD1, SMPD2, SMPD3, SMPD4, SMS, SMYD3, SNRK, SOAT1, SOD1, SOD3, SORD, SPAST, SPCS2, SPCS3, SPHK1, SPHK2, SPR, SPRYD3, SPTLC1, SPTLC2, SPTLC3, SQLE, SRC, SRD5A1, SRD5A3, SREBF1, SRM, SRPK1, SRPK2, SRR, SSH1, SSH2, SSH3, SSU72, ST3GAL1, ST3GAL2, ST3GAL3, ST3GAL4, ST3GAL5, ST3GAL6, ST6GAL1, ST6GAL2, ST6GALNAC3, ST8SIA1, STARD3, STARD4, STARD5, STARD8, STK10, STK11, STK16, STK17A, STK17B, STK24, STK25, STK3, STK36, STK38, STK38L, STK39, STK4, STT3B, STYXL1, SUCLA2, SUCLG1, SUCLG2, SULT1A1, SULT1A2, SULT1B1, SULT1E1, SULT2A1, SULT2B1, SUOX, SUV39H1, SUV39H2, SYK, SYNJ1, SYNJ2, TAF1, TALDO1, TAOK1, TAOK2, TAOK3, TARS1, TARS2, TARS3, TAT, TBK1, TCIRG1, TDO2, TEC, TECR, TEK, TENT2, TENT4A, TESK1, TESK2, TGDS, TGFBR1, TGFBR2, THNSL1, TIAM2, TIE1, TK1, TKT, TLK1, TLK2, TM6SF2, TM7SF2, TMEM54, TMLHE, TNFRSF21, TNIK, TNK1, TNK2, TNRC6B, TP53RK, TPH1, TPH2, TPI1, TPK1, TPO, TPP1, TREH, TREX1, TRIB3, TRIO, TRPM7, TST, TUFM, TUSC3, TUT4, TUT7, TXN, TXNRD1, TXNRD2, TXNRD3, TYK2, TYMP, TYMS, TYW2, UAP1, UAP1L1, UBIAD1, UBLCP1, UCK1, UCK2, UCKL1, UCP2, UGCG, UGDH, UGGT1, UGGT2, UGP2, UGT1A1, UGT1A4, UGT1A6, UGT1A8, UGT1A9, UGT2A1, UGT2A3, UGT2B10, UGT2B11, UGT2B15, UGT2B17, UGT2B4, UGT2B7, UGT3A1, UGT8, UHMK1, ULK1, ULK2, ULK3, ULK4, UMPS, UPB1, UPP1, UPP2, UPRT, UQCR10, UQCRC1, UQCRC2, UQCRFS1, UROC1, UROD, UST, UXS1, VAPA, VAPB, VARS1, VARS2, VNN1, VNN2, VPS29, VRK1, VRK2, VRK3, WARS1, WARS2, WEE1, WHR1, WNK1, WNK3, WRN, WWOX, XDH, XPO6, XPO7, XYLB, XYLT2, YARS1, YARS2, YES1, YKT6, ZAP70, ZDHHC1, ZDHHC11, ZDHHC12, ZDHHC13, ZDHHC14, ZDHHC16, ZDHHC17, ZDHHC18, ZDHHC2, ZDHHC20, ZDHHC21, ZDHHC23, ZDHHC24, ZDHHC3, ZDHHC5, ZDHHC6, ZDHHC7, ZDHHC8, ZDHHC9

Column: Table_5.CSV--Influential_genes_for_HCC
Caption: and LIRI-JP (Class 3), and the 20 metabolic genes revealed by single-gene deletion result (**Supplementary Table 5**)  28 core genes filtered according to our research  Click here for additional data file
Genes (28): ACACB, ACADSB, CMPK1, CRAT, CREB3L3, CTBP1, CYP51A1, DHCR24, DHCR7, EBP, ETV7, FDFT1, HMGCR, HNF4A, HSD17B7, HTATIP2, IDI1, LSS, MCM6, MVD, MVK, NSDHL, PMVK, RORC, SC5D, SLC22A5, SQLE, TRIM16
